Source: Rummagene, which extracts columns of genes from supplementary tables. Genes are given as human symbols even where the study used another organism, and not in the table's order.

Genes (8): ACP5, ALPL, BGLAP, CALCR, CTSK, GAPDH, RUNX2, SPP1
Column: BJR-10-237.nxml--Gene
Caption: size ranges between 150 bp and 250 bp. The primer sequences are listed in **Table II**  Details of the primers used in this studyGAPDHβ-actinACP5CALCRCTSKNFATc1ALPLRUNX2Col1a1BGLAPSPP1Akt1Akt2Akt3

Paper: PMC8076989
